Paper: PMC11468367
Gene lists read by software from the paper's tables and supplementary files (Rummagene). Names were converted to human gene symbols, whatever the organism studied; row order is not kept.

Column: 12888_2024_Article_6043.nxml-Table_2-marker
Genes (5): CD14, CD19, CD4, CD8A, MPO

Column: 12888_2024_Article_6043.nxml-Table_3-Target_gene
Genes (7): CD14, CD19, CD4, CD8A, FCGR3A, FUT4, MPO

Column: 12888_2024_Article_6043.nxml-Table_4-Target_gene
Genes (6): CCR1, CD14, CD4, FCGR3A, FUT4, MPO

Column: 12888_2024_6043_MOESM1_ESM.docx-0-RNA
Genes (8): CD14, CD19, CD4, CD8A, ELANE, FUT4, MPO, PRTN3

Column: 12888_2024_6043_MOESM1_ESM.docx-0-Gene
Genes (9): CD14, CD19, CD4, CD8A, ELANE, FCGR3A, FUT4, MPO, PRTN3
